Gene lists read by software from the paper's tables and supplementary files (Rummagene). Names were converted to human gene symbols, whatever the organism studied; row order is not kept.

Genes (42): ABCA1 ABCG1 ABCG4 APOE ARG2 ARL4C CA12 CCL17 CCL2 CCL20 CCR2 CD163 CD163L1 CD1B CLEC5A EGLN3 FASN FOLR2 GAPDH GDF15 HPRT1 HTR2B IGF1 IL10 INHBA LGMN LIF LPL MAFB MARCKS MERTK MET MMP12 NR1H2 NR1H3 PLTP RPLP0 SCD SREBF1 STAB1 TBP TNF
Column: Table_1.xlsx-Supplementary_Table_I-Unnamed_2
Caption: a standard plate in a Light Cycler® 480 instrument (Roche Diagnostics). Gene-specific oligonucleotides ( **Supplementary Table 1**)  Click here for additional data file

Paper: PMC8907538
